Source: Rummagene, which extracts columns of genes from supplementary tables. Genes are given as human symbols even where the study used another organism, and not in the table's order.

Genes (1727): A2M, A4GALT, AAAS, AARSD1, ABCA4, ABCC1, ABCF3, ABHD12B, ABI1, ABR, ACAD10, ACCS, ACOT9, ACP7, ACTB, ACTG1, ACTL7B, ACTL9, ACTR2, ACVR1, ACVR1B, ADAM17, ADAR, ADGRE2, ADGRG5, ADGRV1, ADISSP, ADRA1B, AFF1, AFF2, AGAP1, AGAP2, AGO1, AGO2, AGRP, AGTRAP, AIM2, AK2, AK5, AK8, AKIRIN1, AKR1A1, AKR1C3, AKR1E2, AKTIP, ALAS1, ALDH3B2, ALDOA, ALOX5, ALOX5AP, ALPP, ALS2, AMDHD2, AMER1, AMMECR1, AMN1, AMZ2, ANAPC7, ANGPT1, ANGPTL1, ANK2, ANK3, ANKRD11, ANKRD13C, ANKRD17, ANKRD26, ANKRD33B, ANKRD40, ANKRD55, ANKS1B, ANP32B, AOC2, AP1M1, AP2A2, AP3B2, APEX1, APOH, APPL2, ARCN1, ARHGAP1, ARHGAP12, ARHGAP21, ARHGAP26, ARHGAP27, ARHGAP30, ARHGAP45, ARHGDIA, ARHGEF1, ARHGEF12, ARHGEF3, ARID1A, ARID5B, ARL14EPL, ARL6IP4, ARL6IP6, ARL8A, ARPC3, ARRB2, ARRDC3, ARSD, ARSG, ASGR2, ASIC1, ASIP, ASMT, ASMTL, ASPRV1, ASRGL1, ATF4, ATF7IP, ATG16L1, ATG16L2, ATG4D, ATM, ATP2A2, ATP2B1, ATP4B, ATP5F1B, ATP6V0E2, ATP6V1C1, ATP8B4, AUTS2, AVP, B3GALNT2, B3GNT3, B3GNT5, B4GALT3, BACH2, BAIAP2L1, BAIAP3, BANP, BBC3, BBX, BCKDHB, BCL10, BCL11A, BCL2L10, BCL2L11, BCL2L13, BCL2L14, BCL6B, BET1L, BEX1, BHLHA9, BHLHE23, BICC1, BIN1, BIRC2, BLOC1S6, BNIP2, BNIP3L, BPTF, BRD1, BRF2, BRI3, BRIX1, BRK1, BRMS1L, BRWD3, BTD, BTF3, BTG2, C12orf76, C16orf90, C17orf67, C19orf33, C1GALT1C1L, C1QTNF4, C1orf105, C1orf185, C20orf203, C21orf58, C2CD2, C2CD5, C2orf66, C4BPA, C5AR1, C5orf34, C6orf52, C6orf89, C7orf33, C8orf76, C9orf72, CA1, CAB39, CABCOCO1, CACNA1I, CALCOCO2, CALHM3, CALHM6, CALM3, CALR, CAMK1D, CAMK2G, CAPN13, CAPZB, CASK, CAST, CASTOR1, CBR4, CBX1, CCAR2, CCDC12, CCDC170, CCDC196, CCDC28B, CCDC33, CCDC81, CCDC83, CCDC97, CCDC9B, CCN2, CCND2, CCND3, CCNE2, CCNH, CCNI, CCR6, CCSER1, CCSER2, CD14, CD1C, CD244, CD247, CD28, CD34, CD55, CD58, CD69, CD82, CD99, CDC123, CDC14C, CDC23, CDC42, CDC42BPA, CDC42EP2, CDC42EP3, CDC7, CDCA4, CDCP1, CDH10, CDH12, CDH20, CDH23, CDH9, CDK9, CDKN2B, CDV3, CDYL, CEACAM3, CEBPE, CELF2, CELF6, CENPO, CEP128, CEP295NL, CERK, CFAP141, CFAP54, CFAP90, CFAP97, CFL1, CHCHD2, CHD5, CHD7, CHM, CHMP7, CHST12, CHST15, CHST2, CIITA, CITED2, CLCC1, CLCN3, CLDN14, CLDND1, CLEC11A, CLEC1A, CLEC2D, CLEC2L, CLEC4A, CLIC1, CLINT1, CLIP1, CLN5, CLNK, CLVS1, CMIP, CMKLR2, CNIH2, CNIH3, CNOT10, CNOT11, CNR2, CNTNAP4, COL23A1, COL6A1, COMMD4, COPG1, COPS4, COQ10A, CORO1C, CORO6, COTL1, COX4I1, COX4I2, COX7A1, COX7A2L, CPB2, CPEB3, CPNE1, CPNE3, CPT1C, CPXM1, CRADD, CRCT1, CRHR2, CRISPLD2, CRK, CRP, CRTC3, CRYBG1, CSF1R, CSF2, CSF2RA, CSGALNACT1, CSK, CSMD1, CSNK2A3, CSTF2, CTDSP1, CTSA, CTSB, CTSZ, CTTN, CTTNBP2, CUBN, CWF19L2, CXCL2, CXCL5, CXCR4, CXorf65, CYBRD1, CYCS, CYFIP2, CYP20A1, CYP4F8, CYRIA, CYTH1, CYTH3, CYTH4, DAAM1, DAPK1, DAPK3, DAZAP2, DCT, DDI2, DDIT4, DDO, DDX3X, DDX55, DDX60L, DENND1B, DENND3, DENND4C, DENND5A, DENND6A, DGKI, DHCR24, DHODH, DHRS1, DHRS12, DHRS7, DLG2, DMAC1, DMWD, DNAAF10, DNAAF6, DNAAF9, DNAH17, DNAJA1, DNAJB1, DNAJB12, DNAJB14, DNAJC10, DNM1L, DOCK10, DOCK8, DOCK9, DPEP3, DPYSL2, DRAM1, DRC10, DRC7, DSE, DST, DUSP1, DUSP5, DUSP6, DVL3, DYNLL1, DYNLT5, DYRK1A, EBLN1, ECE1, ECHDC3, ECT2, EEF1A1, EEF2K, EEF2KMT, EFCAB10, EFCAB11, EFCAB8, EFHC2, EFNB1, EGFLAM, EGR3, EHD4, EID1, EIF1, EIF2S2, EIF2S3, EIF2S3B, EIF4EBP1, EIF5AL1, ELAPOR1, ELF1, ELF2, ELK3, ELL3, ELMO1, ELOB, ELOF1, ELOVL5, EME1, EMID1, ENTPD4, ENY2, EPB41, EPC2, EPHA5, EPN1, EPS15, EPS8L3, ERCC1, ERG, ERGIC1, ERICH2, ERP27, ERP29, ESD, ESM1, ETFRF1, ETS1, ETS2, ETV6, EVI5, EVPL, EXD1, F2R, F5, FABP12, FABP6, FAM107B, FAM117A, FAM133B, FAM135A, FAM156B, FAM174B, FAM181B, FAM186B, FAM187B, FAM25A, FAM3C, FAM78A, FAM78B, FANCL, FAR2, FARP2, FBXL4, FBXO32, FBXO7, FCGBP, FCGR1A, FCMR, FCRL2, FEM1C, FER, FER1L6, FERMT1, FERMT3, FGD2, FGD4, FGF18, FGFRL1, FHIP2B, FKBP11, FKBP5, FLNA, FLOT2, FLT1, FLT3LG, FLVCR2, FMC1, FMN2, FMNL1, FMO5, FMR1NB, FNIP1, FOXN1, FOXN3, FPGS, FRAT1, FREM1, FRMD4B, FRMPD1, FRRS1, FSCB, FTH1, FTL, FTO, FURIN, FUT7, G2E3, G6PC3, GABRB3, GADD45B, GAPDH, GAREM1, GARIN2, GARIN4, GARIN6, GARRE1, GATA2, GATA3, GBA3, GBE1, GBP2, GBP4, GCDH, GCNT1, GCSAML, GDI2, GDNF, GET1, GFI1, GFI1B, GFOD1, GINS2, GINS3, GINS4, GJA10, GLG1, GLIPR1, GLRX3, GLUD2, GLUL, GLYAT, GMCL1, GMCL2, GMFG, GMPS, GNA11, GNA12, GNA14, GNA15, GNAQ, GNAS, GNAZ, GNB4, GNG2, GNG4, GNLY, GNMT, GNPDA1, GOLGA1, GOLGA3, GORASP1, GOT2, GPBAR1, GPR141, GPR174, GPR68, GPR84, GPRIN3, GPS2, GPX1, GRAMD1B, GRAMD2A, GRAP2, GSG1, GSN, GSS, GTF2A1, GTF2IRD2, GTF3C6, GUCY1A1, GYPC, H1-0, H2AC18, H2AX, H2AZ2, H3-3B, H3-5, H4C4, H4C5, H6PD, HACE1, HAPSTR1, HAS3, HAX1, HBA1, HBA2, HBB, HBE1, HBG1, HBG2, HBP1, HCN2, HDAC6, HECTD1, HELQ, HEMGN, HENMT1, HFM1, HHEX, HINT1, HIPK3, HLA-A, HLA-C, HLA-DQA1, HLA-DRB1, HLA-E, HMGB1, HMGB2, HMGN1, HMGN2, HMOX1, HNRNPA1, HNRNPA2B1, HNRNPA3, HNRNPD, HNRNPF, HNRNPL, HNRNPLL, HNRNPU, HOXA6, HPGD, HPS1, HRH2, HSDL2, HSF1, HSH2D, HSP90AA1, HSP90AB1, HSPA4L, HSPA5, HSPB1, HTR1F, HTR2A, HTT, HYCC2, HYOU1, ICAM1, ICAM2, ID2, ID3, IDI1, IER2, IFNA1, IFNGR1, IFT140, IL17D, IL17RA, IL1A, IL21R, IL31RA, IL3RA, IL4I1, IL6ST, INAFM2, INO80, INPP4A, INPP5A, INSIG1, INSM1, IPCEF1, IPO5, IQGAP2, IQSEC1, IRF1, IRF2BP2, ISY1-RAB43, ITCH, ITGA2B, ITGA4, ITGA6, ITGB1BP1, ITGB1BP2, ITPR2, JAKMIP2, JAM3, JARID2, JOSD2, JPT1, JUND, JUP, KANSL1, KAT2B, KAZN, KCNG2, KCNH5, KCNIP1, KCNN4, KCNU1, KCNV2, KCTD1, KCTD12, KCTD21, KCTD6, KDM2A, KDM4C, KDM8, KDSR, KHDC1, KHDRBS3, KIAA0513, KIF13B, KIF1B, KIF3B, KIF4B, KIF5B, KIZ, KLF13, KLF2, KLF9, KLHL4, KLHL8, KPNA2, KRABD4, KRI1, KSR1, L3MBTL4, LAIR1, LAPTM5, LAX1, LCP1, LCP2, LDHC, LDHD, LDLRAP1, LEPR, LFNG, LGALS8, LGSN, LILRB5, LIMS3, LIN7B, LINGO2, LIPM, LITAF, LMNA, LMTK2, LONRF3, LPAR1, LPAR3, LPIN1, LPXN, LRFN5, LRP2BP, LRRC25, LRRC32, LRRC39, LRRC3B, LRRC74A, LRRFIP1, LSM3, LSM4, LTA, LTA4H, LTBP2, LY6E, LY86, LY96, LYL1, LYN, LYRM1, LYRM2, LYRM7, LYST, M6PR, MACF1, MACROH2A1, MAD1L1, MADD, MAGEB16, MAGEB18, MAGEE1, MAML1, MAML3, MAN2B1, MANSC4, MAP1LC3B2, MAP2K2, MAP3K13, MAP3K14, MAP3K19, MAP3K3, MAP3K8, MAP4K3, MAPK1, MAPK10, MAPK13, MAPK14, MARCHF1, MARCHF2, MARCKSL1, MARK1, MAST4, MAT2A, MATN2, MATR3, MAZ, MB21D2, MBL2, MBOAT1, MBOAT7, MCC, MCTP2, MCUR1, MDH1, ME1, MECOM, MED12L, MED30, MED9, MEF2A, MEF2C, MEF2D, MEI4, MEP1A, MEPE, MEX3B, MEX3C, MFNG, MGAT3, MGAT4A, MGMT, MGST1, MGST2, MICAL1, MICALL1, MIER3, MIF, MINK1, MIS18BP1, MISP3, MKNK1, MLH1, MLLT1, MLNR, MMD, MMP24, MMP28, MMUT, MNAT1, MNDA, MNMIP1, MOB3A, MOCS1, MORC3, MORN3, MOV10, MPEG1, MPO, MPV17L2, MPZL3, MRFAP1L1, MRPL14, MRPL15, MRPL24, MRPL57, MRPS18A, MS4A4A, MSANTD1, MSC, MSH6, MSI2, MSMB, MSN, MSRB2, MSTN, MTA3, MTAP, MTF1, MTF2, MTHFD2, MTMR10, MTSS1, MTURN, MX2, MXD3, MYBPC1, MYC, MYCBP2, MYEOV, MYLIP, MYO18A, MYOC, NADK, NAGK, NAGS, NANOGP8, NANOS1, NAP1L2, NBAS, NBEAL2, NBPF15, NCF1, NCOA3, NCOA4, NCOR2, NDP, NDUFAF1, NDUFB9, NDUFS7, NDUFV2, NECAB1, NEGR1, NELFA, NFATC2, NFE2, NFXL1, NHLH1, NHSL1, NHSL3, NIBAN2, NID1, NINJ2, NIPSNAP3B, NKG7, NLRC5, NMBR, NMRAL1, NMT1, NMUR1, NOB1, NOC2L, NOG, NOL10, NOLC1, NOVA1, NPHP1, NPR3, NPTX2, NPY, NR1D1, NR2E1, NR4A2, NR5A1, NR5A2, NRAS, NSRP1, NSUN4, NT5M, NTPCR, NTSR1, NUAK2, NUDCD3, NUDT15, NUDT4, NUDT5, NUP155, NUP160, NUP210, NUP210L, NUP42, NUP98, NUTM2A, OAZ1, OAZ2, ODAD1, OGG1, OLFM3, OLIG2, OOEP, OPHN1, OPN1LW, OPN1MW, OPRK1, OR10AD1, OR10K1, OR10V1, OR2S2, OR4D1, OR52D1, OR5A2, OR8G5, ORAI2, OSER1, OSM, OSR1, OST4, OTP, OXR1, OXT, P2RX1, P2RX3, P2RY8, PABPC1, PABPC3, PABPC4, PACS2, PAG1, PALLD, PAN3, PANK3, PAPSS1, PARD3B, PARK7, PATL1, PAX1, PCBP1, PCDH11X, PCDH11Y, PCDHGC5, PCNP, PCNT, PCNX1, PCOLCE2, PCSK6, PDC, PDCD2L, PDE4A, PDGFC, PDIA4, PDK3, PDLIM3, PDP1, PDP2, PDS5A, PEBP1, PEX39, PFKM, PFN1, PGAM1, PGLYRP3, PGLYRP4, PHACTR1, PHB1, PHF19, PHLDB1, PI16, PIAS3, PICALM, PIGV, PIK3C2B, PIK3CD, PIK3R1, PIM1, PIN1, PIP5K1C, PIRT, PITPNA, PKDCC, PKHD1, PKIB, PLA2G4A, PLAAT2, PLCL2, PLD1, PLEC, PLEK, PLEKHA7, PLEKHB2, PLEKHF2, PLEKHG3, PLEKHM3, PLGLB1, PLPP2, PLPP3, PLVAP, PLXNA1, PLXNC1, PMM1, PNKD, PNLIPRP3, PODXL, POLB, POLR1A, POLR2A, POLR3B, POU5F2, PPARD, PPIA, PPIF, PPM1H, PPP1CA, PPP1CC, PPP1R12B, PPP1R15A, PPP1R16B, PPP1R18, PPP1R27, PPP2R5C, PPP6R3, PPT1, PPTC7, PRAM1, PRDM14, PRDM8, PREP, PREX1, PREX2, PRG4, PRICKLE1, PRIMPOL, PRKCB, PRKCH, PRMT2, PRNP, PROCR, PROKR2, PROSER2, PRPF38A, PRRC2B, PRRT2, PRSS1, PRX, PSMD7, PSTPIP1, PTAFR, PTBP2, PTGER4, PTGES, PTGR3, PTGS1, PTGS2, PTK2, PTK2B, PTMA, PTN, PTP4A2, PTPN1, PTPN14, PTPN22, PTPRC, PTPRD, PTPRG, PTPRJ, PTPRR, PTTG1IP, PXDN, PXDNL, QPRT, QTRT1, QTRT2, R3HDM4, RAB17, RAB24, RAB32, RAB39A, RAB43, RAB5IF, RAB8A, RABGGTA, RAC1, RAC2, RACK1, RAD23A, RAD51AP2, RAD51B, RALGPS1, RAN, RANBP9, RAP1GAP2, RAP2B, RAPGEF1, RAPGEF6, RARA, RASA3, RASAL3, RASGEF1A, RASGRP2, RASSF2, RASSF5, RBM14, RBM3, RBM47, RBP2, RBPMS, RBPMS2, RBSN, RCBTB2, RCC2, RCSD1, REEP5, RELT, RERE, RETSAT, RFLNB, RFTN1, RFX1, RFX3, RGL1, RGS12, RGS17, RGS3, RHBDL3, RHOB, RHOG, RHOH, RHOU, RIC3, RILPL1, RIMS2, RIN2, RIN3, RIPOR2, RLBP1, RLF, RLIM, RNF111, RNF112, RNF125, RNF149, RNF169, RNF17, RNF19B, RNF24, RNF26, RNF38, RNLS, RNPEPL1, ROBO2, RP1, RPH3A, RPH3AL, RPL10, RPL14, RPL15, RPL19, RPL21, RPL22L1, RPL23, RPL29, RPL37, RPL41, RPL6, RPLP1, RPN1, RPS14, RPS15A, RPS16, RPS17, RPS2, RPS20, RPS23, RPS25, RPS6, RPS6KA1, RPS6KA3, RPS6KA5, RPS9, RPSA2, RRM2, RS1, RSU1, RTL5, RTN4, RUBCN, RUBCNL, RUFY3, RUMY1, RUNX1, RUNX2, RWDD3, RYK, S100A16, S100Z, SAR1A, SARAF, SASH3, SAT1, SAXO6, SCAF8, SCAMP2, SCHIP1, SCN3A, SCPEP1, SDC3, SDE2, SDK2, SEC14L1, SEC22B, SEC23B, SEC63, SELENOF, SEMA3C, SEMA4A, SEMA4D, SEMA6D, SENP7, SEPTIN7, SEPTIN9, SERBP1, SERINC2, SERINC5, SERTAD2, SESN1, SETD7, SEZ6, SF3B1, SF3B5, SFMBT1, SFPQ, SFR1, SGK1, SGMS1, SGSH, SH2B3, SH2D5, SH3BGRL3, SH3GLB1, SHC3, SHISA5, SHISA9, SHOX, SHQ1, SIGLECL1, SIK3, SIPA1L1, SLAMF1, SLAMF6, SLC10A7, SLC13A2, SLC14A2, SLC15A3, SLC16A14, SLC16A2, SLC16A6, SLC17A5, SLC17A9, SLC18A2, SLC1A3, SLC1A4, SLC1A5, SLC25A19, SLC25A37, SLC25A5, SLC25A6, SLC27A5, SLC2A14, SLC2A3, SLC2A6, SLC30A8, SLC35F6, SLC37A3, SLC38A12, SLC3A2, SLC43A3, SLC45A3, SLC4A8, SLC51A, SLC5A1, SLC60A2, SLC66A1, SLC6A6, SLC7A10, SLC7A14, SLC7A3, SLC9A1, SLCO2B1, SLCO5A1, SLIT2, SMARCA2, SMARCAL1, SMARCC1, SMARCE1, SMC3, SMCO1, SMIM29, SMN2, SMOC1, SMOX, SMPDL3A, SMYD3, SNAPC5, SNN, SNRPC, SNRPN, SNTB1, SNTB2, SNTG1, SNX10, SNX22, SNX25, SNX8, SNX9, SOCS2, SOCS3, SORL1, SOX6, SP3, SPATA13, SPATA4, SPEN, SPI1, SPIN4, SPINK4, SPMIP3, SPN, SPNS1, SPOP, SPRING1, SPRY1, SPRY2, SPTBN1, SPTY2D1, SRFBP1, SRGAP2, SRP14, SRP9, SRPRA, SRRM2, SRSF1, SRSF10, SRSF12, SRSF3, SRSF5, SRSF6, SS18, SSH1, SSR1, SSR3, SSTR3, SSUH2, ST3GAL1, ST3GAL2, ST3GAL4, ST6GAL1, STAB1, STAG1, STARD3NL, STARD9, STAT5A, STEAP1B, STK11, STK17B, STK32B, STK39, STMN1, STOM, STPG4, STX11, STX3, STX6, STYK1, SUB1, SUGT1, SULF2, SUMO1, SUMO3, SUN1, SURF2, SUSD1, SV2C, SWAP70, SYAP1, SYNC, SYNE1, SYNGR2, SYNJ2, SYT11, SYT15, SYT2, SYTL2, SYTL3, TAB2, TACC1, TACC3, TACR2, TACSTD2, TAF1, TAF9B, TAGLN2, TAL1, TAOK2, TAOK3, TARDBP, TARP, TBC1D1, TBC1D10A, TBC1D14, TBC1D16, TBCA, TBKBP1, TBPL1, TBX6, TCF7L2, TCTA, TDRD10, TDRD9, TENT5C, TERF2, TET1, TET2, TEX13D, TEX28, TEX36, TFCP2L1, TFDP1, TFRC, TGFB1, TGFBR1, THBS1, THOC1, THSD4, TIAM1, TICAM2, TIGAR, TIMP3, TJP1, TK2, TLK2, TLR4, TM9SF3, TMBIM6, TMC1, TMCC2, TMCC3, TMCO5A, TMED5, TMEM106B, TMEM116, TMEM135, TMEM200B, TMEM263, TMEM39B, TMEM64, TMEM74, TMEM87B, TMEM88, TMEM8B, TMSB4X, TMX3, TNFAIP3, TNFRSF21, TNFRSF4, TNFSF10, TNFSF11, TNFSF8, TNIP1, TNKS2, TNR, TNRC18, TNS2, TNS3, TNS4, TOB1, TOP6BL, TOR3A, TOX2, TPGS1, TPI1, TPM2, TPM4, TPST2, TPT1, TRA2B, TRABD2A, TRAF4, TRAK1, TRAP1, TRAPPC6A, TRAPPC8, TRARG1, TREML2, TRERF1, TRIB1, TRIM33, TRIM38, TRIM71, TRIO, TRIR, TRIT1, TRMU, TRNAU1AP, TRPM3, TRPS1, TRPT1, TRPV2, TSC22D1, TSEN54, TSLIG1, TSPAN16, TSPAN9, TSSK6, TTC13, TTC28, TTC32, TTC36, TTLL3, TTLL4, TUBA1A, TUBA1B, TUBA1C, TUBA4B, TUBB, TUBB2A, TUBB4B, TUG1, TUSC1, TUT1, TUT7, TXLNB, TXNDC5, TXNRD1, TYROBP, UBASH3B, UBB, UBC, UBE2E3, UBE2G2, UBE2R2, UBE2V1, ULK3, UNC13D, UNC45A, UQCRFS1, UQCRHL, USP1, USP13, USP15, USP16, USP32, USP36, USP48, USP6NL, USPL1, UTP14C, UVSSA, VAPA, VASH1, VASP, VAV1, VAV2, VAV3, VHL, VIM, VPS26C, VPS35L, VPS45, VSIG2, VWA3B, WBP1L, WDFY1, WDR13, WDR45B, WDR70, WDR97, WDSUB1, WDTC1, WEE1, WFS1, WNT11, XAGE5, XCR1, XRCC1, XYLT1, YBEY, YBX1, YBX3, YWHAE, YWHAZ, ZAP70, ZBED5, ZBTB10, ZC3H10, ZC3H15, ZC3H7A, ZDHHC17, ZDHHC19, ZDHHC7, ZFHX3, ZFP36L1, ZFP42, ZFTA, ZFYVE28, ZIK1, ZMIZ1, ZMYND11, ZNF124, ZNF175, ZNF219, ZNF280D, ZNF286A, ZNF318, ZNF335, ZNF354C, ZNF407, ZNF44, ZNF486, ZNF513, ZNF564, ZNF595, ZNF608, ZNF609, ZNF616, ZNF621, ZNF624, ZNF718, ZNF750, ZNF768, ZNF77, ZNF773, ZNF831, ZNF852, ZNF860, ZNG1B, ZNRF1, ZNRF2, ZP4, ZSWIM2, ZSWIM4, ZYG11B
Column: 41375_2025_2719_MOESM2_ESM.xlsx-Table_S12-Unnamed_14

Genes (905): A4GALT, AACS, ABCA3, ABCA7, ABCC1, ABCF3, ABLIM2, ABTB2, ACSM6, ACTB, ACTG1, ACTL7B, ACTR2, ADAM17, ADGRE2, ADI1, ADORA2B, ADRA1B, ADRM1, AEBP2, AGAP1, AHNAK, AK2, AK3, AKIRIN1, ALAS1, ALDH16A1, ALDH3B2, ALDOA, ALG13, ALKAL2, AMD1, AMDHD2, AMER1, AMMECR1, AMN1, ANAPC7, ANK2, ANKRD10, ANKRD13D, ANKS1B, ANP32B, ANP32E, AP2A2, AP3B2, AP3M1, APH1A, APOE, ARHGDIA, ARHGDIB, ARID5A, ARL14EPL, ARL8A, ARPC3, ASIP, ATF3, ATF4, ATF7IP, ATG16L1, ATP4B, ATP5F1B, ATP5MC2, ATP5PB, AURKAIP1, AXIN2, B2M, BAIAP2L1, BANF1, BCL2L11, BET1, BMI1, BMP4, BNIP2, BRD2, BRF1, BRK1, BRMS1L, BRWD3, BTBD3, BZW1, C12orf57, C15orf40, C19orf33, C1QBP, C1orf185, C20orf203, C8orf76, CA1, CAB39, CABLES1, CACNA1C, CALHM6, CALM1, CALM2, CALM3, CALR, CAMK1, CASK, CC2D2B, CCDC125, CCDC196, CCDC62, CCDC83, CCND2, CCND3, CCNG2, CCSER1, CCT5, CCT7, CD28, CD99, CDA, CDC42, CDC7, CDCA8, CDCP1, CDH20, CDH23, CDKN2B, CDON, CDV3, CENPB, CENPU, CERS2, CFAP126, CFAP299, CFAP99, CFL1, CHD5, CHM, CHST12, CHST2, CIAPIN1, CITED2, CLCC1, CLCN3, CLEC1A, CLINT1, CLN5, CLVS1, CMKLR2, CNIH2, CNOT10, CNTNAP4, COL9A2, COMMD4, COQ10A, COTL1, COX4I1, COX4I2, COX7A1, COX7B2, COX7C, CPT1C, CRACR2B, CRADD, CRIP1, CRISPLD2, CRTAM, CRTC1, CSAD, CSF1R, CSF2, CSMD1, CSNK1A1L, CSTF2, CTSB, CTSC, CXCR4, CYBRD1, CYCS, CYP20A1, DAP, DAPK3, DAZAP2, DCAF10, DCSTAMP, DDAH2, DDI2, DDX3X, DDX6, DEK, DENND4C, DGKI, DHCR24, DHODH, DLGAP5, DMWD, DNAAF6, DNAJB14, DNAJC28, DOCK9, DRC8, DSE, DSTYK, DVL3, ECI1, EDC4, EEF1A1, EEF2, EEF2KMT, EFCAB10, EFCAB8, EFHC2, EFNA5, EFNB1, EFNB2, EGR1, EID1, EIF1, EIF2S2, EIF2S3B, EIF3J, EIF3L, EIF4G1, EIF5AL1, ELF2, ELL, ELOB, ELOVL4, EME1, ENOPH1, ENSA, EOMES, EPB41, EPHA5, EPN1, ERF, ERH, ERICH2, ERP27, EVL, EZH2, FABP12, FABP6, FAIM, FAM131A, FAM174B, FAM181B, FAM186B, FAM32A, FAM3C, FAM78B, FAM86B1, FANCL, FARP2, FCGR1A, FCRL3, FDFT1, FDX2, FEM1C, FER, FERMT1, FERMT3, FGD2, FGF18, FHIP2B, FIBP, FKBP11, FLNA, FLOT2, FLVCR2, FMN1, FMN2, FMO5, FMR1NB, FOSB, FOXE3, FREM1, FRMD5, FSCB, FTH1, FTL, GADD45A, GAPDH, GAREM1, GAREM2, GARRE1, GART, GATA2, GBA3, GBP2, GBP4, GBX2, GCAT, GCDH, GDAP2, GDI2, GHR, GHSR, GJD3, GLG1, GLO1, GLT8D1, GLT8D2, GLUD2, GLUL, GMPS, GNAS, GNAZ, GNB4, GNMT, GOLGA3, GORASP2, GPBAR1, GPN3, GPR84, GPS2, GPX1, GRAMD2A, GRB14, GRM8, GSDMC, GXYLT2, GYPC, H1-0, H2AX, H3-3B, H3-5, HAPSTR1, HAS3, HBA1, HBA2, HBB, HBE1, HBG1, HBG2, HBP1, HCN2, HDC, HEATR9, HEXIM1, HINT1, HIPK3, HK3, HLA-A, HLA-B, HLA-C, HLA-E, HMGA1, HMGB1, HMGB2, HMGN1, HMGN2, HNF4G, HNRNPA0, HNRNPA1, HNRNPA2B1, HNRNPA3, HNRNPAB, HNRNPD, HNRNPF, HNRNPU, HS6ST1, HSP90AA1, HSP90AB1, HSPA1B, HSPA4L, HSPA5, HSPB1, HSPB8, HSPB9, HTATSF1, HYOU1, IFFO1, IFITM2, IGF2BP1, IGFBP5, IL21R, IL31RA, IL33, IL9R, ILF3, IMPDH2, ING1, IQGAP2, IRAK1, IRF2BP2, ISY1-RAB43, ITGA4, ITGB1BP2, IVNS1ABP, JPT1, JUND, KCNAB2, KCNJ1, KCNV1, KCTD12, KCTD6, KDM4C, KDM5B, KEAP1, KHDC1, KHDRBS3, KIF5B, KIZ, KLF17, KLF2, KLHL4, KLHL8, KRABD4, KYAT3, L3MBTL4, LAPTM4B, LCORL, LDB1, LDHB, LDHC, LGALS8, LGSN, LIAT1, LIMD2, LIN7B, LMAN1L, LMNA, LMNB1, LRIG3, LRMDA, LRRC14B, LRRC25, LRRC72, LRRC74A, LRRFIP2, LY6E, LYL1, LYPLA2, LYRM2, M6PR, MACROH2A1, MAD1L1, MAGEB18, MAGEE1, MAML1, MAN2B1, MANSC4, MAP3K13, MAPKAPK2, MAT2A, MATN2, MAZ, MCM4, MCOLN2, MDH1, MEPCE, MEPE, MFNG, MGAT1, MGAT2, MGAT5, MGMT, MGST2, MIA, MICU2, MIDEAS, MIIP, MISP3, MLH1, MLLT10, MOCS1, MORF4L1, MORF4L2, MOV10, MPIG6B, MRFAP1, MRPL24, MRPS12, MS4A3, MSH6, MSN, MSRB2, MSTN, MTAP, MTHFD2, MTSS1, MTUS2, MYADM, MYC, MYL12A, MYL4, MYLK2, MYOC, NACA2, NADK, NANOGP8, NANOS1, NAP1L2, NAT9, NCF1, NDP, NDRG1, NDUFA13, NDUFB9, NDUFV2, NEDD4L, NEGR1, NEU1, NFE2, NHSL3, NIBAN2, NOB1, NOLC1, NOP10, NR2E1, NRAS, NRN1, NT5M, NTRK1, NUDCD3, NUDT4, NUP210L, NUP35, OAZ1, OAZ2, OLFM3, OLFML2A, OOEP, OPHN1, OPN1MW3, OPRK1, OR2S2, OR9A4, OXR1, P2RX1, PABPC1, PABPC1L, PABPC3, PACSIN3, PANK3, PANX1, PARK7, PARP1, PAX1, PCBP1, PCDH11X, PCDH11Y, PCDHGC5, PCNP, PCOLCE2, PDC, PDCD2L, PDE4A, PDIA4, PDIA6, PDP1, PFN1, PGAM1, PHB1, PHLDB1, PHOX2A, PI16, PIEZO1, PIM1, PJVK, PKIG, PKM, PLEK, PLEKHA7, PLEKHB2, PNKD, PNN, PNP, PNRC2, PODXL, POLB, POLE3, POLR2A, POU5F2, PPFIBP2, PPIA, PPIF, PPM1H, PPP1R12B, PPP1R15A, PPP2R2C, PPT1, PRAM1, PRDM10, PRDM14, PRDX1, PRDX6, PRG2, PRNP, PROKR2, PRR13, PRRT2, PRSS57, PSMB2, PTAFR, PTBP2, PTGDR, PTGIS, PTK2, PTMA, PTN, PTP4A2, PTPRG, PTRH2, PTTG1IP, PYGM, QTRT1, RAB24, RAB30, RAB39A, RAB5IF, RAB8A, RABL2A, RAC1, RACK1, RAD23A, RAI1, RAN, RAP1GAP2, RASA4, RASGRP2, RASL10B, RBM3, RBM4, RBM44, RBP2, RBPMS, RBPMS2, RCC2, RETSAT, RFWD3, RGS17, RGS21, RHBDL3, RHOG, RIMS2, RIPOR2, RLBP1, RLF, RLIM, RNF112, RNF169, RNF24, RNF26, ROBO2, RPL11, RPL14, RPL15, RPL19, RPL21, RPL29, RPL30, RPL36AL, RPL6, RPLP1, RPS15A, RPS16, RPS17, RPS23, RPS24, RPS4X, RPS6, RPS9, RPSA2, RRAGC, RRM2, RRP36, RSL24D1, RUNX1, SAFB, SAFB2, SAMD14, SAMM50, SAR1A, SAT1, SAXO1, SCRIB, SDC3, SEC23B, SEC63, SELENOF, SEMA6D, SENP7, SEPTIN7, SERBP1, SERP1, SET, SEZ6, SFPQ, SFXN4, SH2B3, SH2D5, SH3BGRL3, SH3BP1, SHISA9, SHMT2, SIGLEC9, SLAMF8, SLC13A2, SLC16A2, SLC18A2, SLC1A5, SLC22A31, SLC25A19, SLC25A37, SLC25A6, SLC27A6, SLC35A2, SLC35B1, SLC38A2, SLC38A4, SLC38A7, SLC3A2, SLC45A3, SLC5A1, SLC66A1, SLC75A1, SLC7A14, SLC7A3, SLC7A5, SLITRK6, SLX1B, SMCO1, SMG5, SMIM23, SMIM29, SMOC1, SMPDL3A, SNAPC3, SNAPC5, SNAPIN, SNRPC, SNRPN, SNU13, SNX14, SOD1, SPATA31F3, SPATA4, SPDEF, SPEN, SPIN4, SPINT2, SPMIP1, SPTY2D1, SQLE, SQSTM1, SRP14, SRP72, SRP9, SRPRA, SRRM2, SRSF1, SRSF10, SRSF2, SRSF3, SRSF6, SSBP2, SSR1, SSTR3, ST6GAL1, ST6GAL2, STAB1, STAG1, STAT5A, STEAP1B, STK11, STMN1, STOM, STPG4, STX11, STX1A, STX3, STXBP6, SUGT1, SULF1, SUMO1, SURF2, SV2C, SYNC, SYNJ2, SZRD1, TACC1, TACR2, TACSTD2, TAF9B, TAGLN2, TAL1, TAOK3, TARDBP, TBCA, TBKBP1, TBPL1, TCN1, TEDC1, TEKTL1, TENM3, TEX14, TEX36, TFAP2E, TFRC, TGFB1, THBS1, THSD4, TIAM1, TIMP3, TINCR, TLE4, TLR4, TMBIM6, TMC3, TMED3, TMEM101, TMEM116, TMEM200B, TMEM235, TMEM39B, TMEM69, TMEM9, TMPO, TMSB4X, TNS2, TOP6BL, TP53BP2, TPI1, TPM2, TPT1, TRA2B, TRAPPC10, TRIM33, TRIM49B, TRIM8, TRPT1, TSC22D1, TSPAN9, TTLL3, TUBA1A, TUBA1B, TUBA1C, TUBA4B, TUBB, TUBB4B, TUT7, TXN2, TXNDC5, TXNRD1, UBAC1, UBASH3B, UBB, UBC, UBE2E3, UBE2G2, UBE2L6, UBE2V1, UCHL1, UCN2, UCP2, ULBP1, UNC13D, UQCR10, UQCRFS1, UQCRHL, UROD, USP17L24, USP21, USP22, USP6NL, VAPA, VASP, VAV1, VAV3, VHLL, VN1R5, VSIG2, WDR1, WDTC1, XAGE5, YARS2, YBX1, YTHDC1, YTHDF2, YWHAE, YWHAQ, YWHAZ, YY1, ZAP70, ZBTB10, ZC3H10, ZCCHC3, ZFAND5, ZFHX3, ZFP36L1, ZFP42, ZFYVE28, ZMAT4, ZNF207, ZNF273, ZNF286A, ZNF354C, ZNF44, ZNF485, ZNF486, ZNF564, ZNF565, ZNF578, ZNF608, ZNF616, ZNF621, ZNF624, ZNF787, ZP4, ZWINT, ZYG11B
Column: 41375_2025_2719_MOESM2_ESM.xlsx-Table_S13-Unnamed_14

Genes (257): ABCA4, ABCC1, ABCC3, ABHD2, ABR, ABTB1, ACKR2, ADGRG5, ADGRG7, ADORA2A, AFG2A, AIM2, AK8, AKR1A1, ALDH4A1, ANGPT1, ANK2, ANKRD26, ANKRD27, APPL2, ARAP1, ARHGEF3, ARL11, ATP2B4, AZIN2, BATF3, BCL2L10, BCL3, BIRC3, BPI, BTBD19, C5AR1, CAMK1, CAPN3, CASP10, CASS4, CCND3, CCR3, CD2, CD276, CD3E, CD72, CD82, CDC20, CDC42BPA, CDCP1, CDH23, CEBPD, CEBPG, CFAP161, CFAP45, CLIP2, CNIH3, CR1, CUBN, CYP11A1, CYRIA, CYTH1, DAB2IP, DAGLA, DDIT4, DENND3, DMTN, DMWD, DNAH1, DPEP2, DRC10, DUSP1, DYNC2H1, EDDM13, ENOX1, ERG, ERMP1, EXT1, EZH1, FBXO32, FCGBP, FCGR2B, FLT1, FMNL3, FOSL2, FOXB1, FPR3, FSCN1, GCNT1, GCSAML, GFI1, GGT1, GINS3, GMPR, GOLGB1, GPAT3, GPR135, GPR68, GRIK4, GSTP1, GYPB, HCK, HDC, HECW2, HELZ2, HPS3, HS6ST1, HSH2D, ICAM1, ID3, IFNGR1, IGFBP7, IL17D, IL1B, IL1R2, INPP5F, ITGA2B, ITGA9, ITGB3, ITLN2, JCAD, KAZALD1, KIAA1217, LGMN, LIPC, LMO2, LMTK3, LRP2BP, LRRC32, LRTM2, LTC4S, LYRM1, MAP3K6, MAPRE3, MATK, MBOAT1, MBP, MCTP2, MDGA1, MED12L, MEX3B, MINDY1, MMP9, MPG, MPZL3, MRC2, MRM1, MSI2, MVB12A, MYEOV, MYO7A, NABP1, NAF1, NBPF4, NBPF6, NDUFB9, NECTIN2, NEK6, NFE2, NFIB, NINJ2, NOS3, NR2F2, NRP2, NYNRIN, P2RY14, PBK, PEX39, PHLDA1, PI16, PIK3AP1, PIK3C2B, PLB1, PLEC, PLEK, PLPP3, PLXNA4, PPIF, PPP1R16B, PRNP, PROCR, PTPN6, RAB27B, RAB37, RAB3C, RALGPS1, RAPGEF1, RCSD1, RGL4, RGS9, RHOB, RHOU, RIPOR2, RIPOR3, RMDN3, RNPEPL1, RORC, RSPH1, RTL5, S100A6, SAMD14, SAXO6, SCARA3, SCPEP1, SDC3, SELPLG, SFXN3, SGCZ, SH2D4B, SH3BP1, SHISA7, SIGLEC12, SIGLEC15, SIGLEC9, SLA2, SLAMF6, SLC2A1, SLC30A10, SLC4A8, SMAD3, SMYD3, SNAI1, SOAT2, SOX7, SPHK1, SPTAN1, SPTBN1, ST3GAL4, STAB1, STARD9, STYK1, TAOK3, TARP, TBR1, TCEA2, TGM2, TIAM1, TIPE3, TK2, TMEM243, TMEM74, TNFRSF8, TNFSF10, TNS4, TP53BP2, TRAF1, TRAP1, TSPAN33, TTC13, TTC39B, ULBP3, WEE1, WNT11, WWTR1, ZFP36L1, ZHX2, ZMIZ1, ZNF362, ZNF518B, ZNF683, ZNF77
Column: 41375_2025_2719_MOESM2_ESM.xlsx-Table_S19-Supplementary_Table_19

Paper: PMC12463660 (part 2 of 2)
